Paper: PMC10663732
Source: Rummagene, which extracts columns of genes from supplementary tables. Genes are given as human symbols even where the study used another organism, and not in the table's order.

Column: mmc2.xlsx-ko04010-group
Caption: Multimedia component 2
Genes (153): GADD45B, CACNA1A, CSF1R, NTF3, GNA12, EGFR, MECOM, PGF, RASGRF1, KRAS, CSF1, IRAK4, TRAF6, MAP3K5, ATF2, FGF6, IGF1R, IL1A, PPP3CA, FLT3, STMN1, CACNA2D1, RPS6KA1, BRAF, TAOK1, AREG, PRKACB, VEGFC, PRKACA, MAPK3, MAP3K13, RAP1A, DUSP16, RRAS2, PLA2G4A, RRAS, RELB, TGFB2, EPHA2, STK3, SOS1, TGFB1, LAMTOR3, JUN, HSPA6, MAP3K1, ELK4, DAXX, RPS6KA3, SRF, TGFB3, KITLG, CASP3, RELA, PLA2G4C, MAPK10, MAP3K11, ARRB2, FGF2, PLA2G4B, DUSP10, TP53, FGFR3, MAP4K1, VEGFA, GADD45A, MAP3K3, HSPB1, MYD88, BDNF, RPS6KA5, TNF, NGF, CACNB3, MAP3K2, MAP2K4, CACNB2, MAX, NF1, FGF13, EFNA1, FGF7, NFKB2, MET, IL1B, ARRB1, MAPT, PTPRR, NTRK1, RASA2, AKT3, MRAS, MAP4K2, FLNA, FLNB, MAPK9, CACNA1C, FLT3LG, PTPN5, FGF18, AKT1, VEGFD, MAPK8IP2, MEF2C, FGFR4, DUSP2, MYC, PPP5C, FOS, MAP2K3, HSPA2, RASA1, PDGFB, MAP3K6, TRADD, DUSP9, MAP2K5, CACNB4, ERBB3, RASGRP3, PPM1A, FGF9, MAPKAPK3, PRKCG, EREG, SOS2, RAC2, ERBB2, EFNA3, CACNG7, FLNC, CACNB1, DUSP8, MAPKAPK2, TGFBR2, RASGRF2, MAP4K3, DDIT3, DUSP1, ATF4, IKBKG, NR4A1, DUSP5, PRKCA, RAPGEF2, KDR, MKNK1, DUSP6, FGF12, MAPK7, GRB2, AKT2, MAP3K7

Column: mmc2.xlsx-ko04668--group
Caption: Multimedia component 2
Genes (69): FADD, CCL2, ATF6B, BAG4, CEBPB, PIK3CD, ATF2, RPS6KA5, MMP14, TRADD, LIF, NFKBIA, IL1B, TNFRSF1B, VEGFD, CCL20, DNM1L, CREB3L1, BIRC2, PIK3CB, PIK3CA, AKT2, EDN1, TNF, TNFAIP3, CCL5, CREB3L4, VCAM1, MAP2K4, NOD2, PIK3R2, IL6, CASP10, CXCL1, MAPK3, BCL3, JUN, CREB1, BIRC3, AKT1, MAP2K3, CREB5, CFLAR, MMP3, ITCH, PTGS2, IL18R1, MAP3K7, TRAF1, RELA, IKBKG, MMP9, CSF1, SOCS3, TAB3, MAPK9, MAPK10, CASP3, PIK3R3, MAP3K5, CXCL6, VEGFC, ATF4, CXCL10, AKT3, FOS, CSF2, IL15, PIK3R1

Column: mmc2.xlsx-ko04657-group
Caption: Multimedia component 2
Genes (45): IL17RE, CSF2, TNF, USP25, CXCL6, FADD, IKBKE, IL6, CCL20, MMP9, CXCL8, TRAF4, MMP13, TBK1, USP28, HSP90AA1, CSF3, CCL7, MAPK9, MMP3, HSP90B1, MAPK10, JUN, RELA, FOS, MUC5AC, MAPK6, TRADD, CCL2, NFKBIA, CXCL1, MAPK3, PTGS2, IKBKG, CXCL10, MAPK7, FOSB, TAB3, TRAF6, IL1B, CASP3, CEBPB, FOSL1, TNFAIP3, MAP3K7

Column: mmc2.xlsx-ko04060-group
Caption: Multimedia component 2
Genes (93): CSF3, IL11RA, BMPR2, BMP3, CXCL1, IL13RA1, TGFB3, CCL7, CLCF1, GDF5, BMP4, LIF, IFNGR2, IL1R2, TNFRSF19, EDA2R, IL20RA, IL20RB, ACVR2A, TNFRSF18, CCL5, AMHR2, CSF2, TNFRSF14, TGFB2, IL18, TNFSF13B, CXCL16, CXCL12, IL6, TNF, CCR7, TGFB1, BMPR1A, TNFRSF11A, CCL25, CXCL14, ACKR4, TNFRSF13C, GDF11, CXCL11, TNFSF15, GHR, INHBE, CXCL8, CD40, CCL2, IL23A, TNFRSF10B, CSF1, IL15RA, AMH, IL1A, CD70, LIFR, TNFRSF9, CCR10, INHBA, RELT, IL17RE, CX3CR1, CCL20, IL18R1, CXCL10, IL1B, CXCL6, IL27RA, BMP2, IFNLR1, TNFRSF6B, TNFRSF12A, TNFRSF1B, IL11, IFNAR2, IL15, TNFSF12, IL12RB2, LEPR, BMP8B, TNFRSF25, GDF15, IL12A, CSF1R, BMPR1B, IL6ST, TGFBR2, NGF, IL7, TNFSF4, CNTF, IFNAR1, ACVR1C, CNTFR

Column: mmc2.xlsx-ko00230-group
Caption: Multimedia component 2
Genes (62): ADCY1, GMPS, IMPDH1, GDA, ENTPD5, AMPD3, PPAT, PDE6B, ENPP1, ENTPD6, GUCY2C, NT5C2, ADA, AK3, PDE4A, AK6, PAPSS1, NT5DC4, RRM1, ENTPD3, PDE8B, GUCY1B1, PDE1B, NT5C3A, GUCY1A2, ADSS2, ADCY3, ENTPD1, ADCY10, ADSL, PDE1C, PDE4B, AK5, ADCY5, APRT, NUDT16, IMPDH2, PDE7B, NT5C, ADSS1, PDE3B, PDE10A, CANT1, HDDC3, PDE6C, AK4, PGM1, PDE5A, RRM2B, AMPD2, PRPS2, ADCY4, GMPR, AK9, ADCY6, NME4, ENPP4, NT5C3B, NUDT9, ADCY9, DCK, NT5M

Column: mmc2.xlsx-ko00240-group
Caption: Multimedia component 2
Genes (25): UPP1, CANT1, ENTPD5, AK9, UPB1, DCK, TYMS, ENTPD1, RRM2B, NT5DC4, NT5C, DPYS, CTPS1, TK1, NT5C3B, ENTPD3, ENPP1, NT5M, UPRT, NT5C3A, NME4, ENTPD6, DCTPP1, RRM1, NT5C2
